Paper: PMC8990868
Gene lists read by software from the paper's tables and supplementary files (Rummagene). Names were converted to human gene symbols, whatever the organism studied; row order is not kept.

Column: CAS-113-1451-s002.xlsx-Table_S1-Unnamed_6; CAS-113-1451-s002.xlsx-s_table7-Table_S7_Heterogeneity_of_results_between_our_present_and_a_previous_study
Caption: based on the gene annotation released by the Reference Sequence (RefSeq) database (hg19, Table **S1**)  Table S1‐S7  Click here for additional data file
Genes (9): CDH1, BRCA1, ATM, STK11, PALB2, CHEK2, PTEN, TP53, BRCA2

Column: CAS-113-1451-s002.xlsx-Table_S2-Table_S1_PCR_primers_for_Sanger_sequencing_GPVs
Caption: based on the gene annotation released by the Reference Sequence (RefSeq) database (hg19, Table **S1**)  Table S1‐S7  Click here for additional data file
Genes (7): CHEK2, PALB2, TP53, PTEN, ATM, BRCA2, BRCA1
